Paper: PMC13719029
Source: Rummagene, which extracts columns of genes from supplementary tables. Genes are given as human symbols even where the study used another organism, and not in the table's order.

Column: pone.0361202.s008.pdf-0-Gene
Genes (59): ACTB ACTN1 AJUBA BCAR1 CASS4 CAV1 CFL1 CORO1B CORO2A CRK CRKL CTTN ENAH EZR FBLIM1 FERMT1 FERMT2 FERMT3 FHL2 FLNA GAB1 GRB2 GRB7 HAX1 ITGB1BP1 KEAP1 LASP1 LIMS1 LIMS2 LPP LPXN MSN NCK2 NEDD9 NEXN NF2 NUDT16L1 OSTF1 PALLD PARVA PARVB PPFIA1 PXN RACK1 RDX SDCBP SH3KBP1 SMPX SORBS2 SORBS3 SVIL SYNM TES TGFB1I1 TLN1 TNS1 TRIP6 VASP VCL

Column: pone.0361202.s008.pdf-0-LDB3
Genes (58): AGAP2 ARHGAP24 ARHGAP26 ARHGAP35 ARHGEF6 ASAP1 ASAP2 ASAP3 CALR CD151 DEF6 DLC1 DOCK1 ELMO1 GIT1 GIT2 ITGA1 ITGA10 ITGA11 ITGA2 ITGA3 ITGA4 ITGA5 ITGA6 ITGA7 ITGA8 ITGA9 ITGAD ITGAE ITGAL ITGAM ITGAV ITGAX ITGB1 ITGB2 ITGB3 ITGB4 ITGB5 ITGB6 ITGB7 ITGB8 KTN1 LRP1 NDEL1 NRP1 NRP2 PDE4D PKD1 PVR RASA1 SDC4 SH2B1 SLC3A2 STARD13 TNS2 TRPM7 ZFYVE21 ZYX

Column: pone.0361202.s008.pdf-0-ARHGEF7
Genes (59): ABI1 ABI2 ABI3 ABL1 ADAM12 ANKRD28 ARPC2 CD47 CEACAM1 CIB1 CIB2 CSK CSRP1 DNM2 ENG FABP3 ILK INPP5D INPPL1 IRS1 ITGB3BP LAYN MACF1 MAPK8IP3 MARCKS MYH9 MYOM1 NISCH PAK1 PDPK1 PEAK1 PFN1 PLCG1 PLEC PPM1F PPM1M PPP2CA PRKCA PRNP PTK2 PTK2B PTPN11 PTPN12 PTPN6 PTPRA PTPRF RAVER1 RHOU SHARPIN SHC1 SIRPA SORBS1 SPTLC1 SRC SRCIN1 STAT3 TSPAN1 TUBA1B VIM

Column: pone.0361202.s008.pdf-0-THY1
Genes (52): AKT1 ARF1 ARHGAP32 ARHGAP5 ARHGEF12 ARHGEF2 BCAR3 CAPN1 CAPN2 CASP8 CBL CYTH2 FYN HRAS HSPA2 HSPB1 ILKAP INSR KCNH2 LIMK1 LYN MAPK1 MAPK8 MMP14 PABPC1 PIK3CA PIP5K1C PLAUR PLD1 PRKACA PTEN PTPN1 PTPN2 PTPRH PTPRO RAC1 RAPGEF1 RHOA RNF185 RNF5 ROCK1 SLC16A3 SLC9A1 SOS1 SSH1 SYK TESK1 TIAM1 TRIO VAV1 VAV2 VAV3

Column: pone.0361202.s010.pdf-0-H3K4me2
Genes (13): LMNB1 MAFK MAZ MECP2 MXI1 POLR2A RAD21 RB1 RBL2 RCOR1 RELA RFX5 YAP1

Column: pone.0361202.s020.pdf-0-Unnamed_0
Genes (29): BDP1 BRCA1 BRF1 BRF2 CEBPB CHD1 CTCF E2F7 EP300 GTF2B LMNB1 MAFK MAZ MXI1 PIAS4 POLR2A RAD21 RB1 RBL1 RBL2 RCOR1 RFX5 SNAPC2 SNAPC4 SPI1 SUMO1 SUMO2 TP53 UBE2I

Column: pone.0361202.s033.xlsx-Supplementary_Figure_1-Gene
Genes (231): ABI1 ABI2 ABI3 ABL1 ACTB ACTN1 ADAM12 AGAP2 AJUBA AKT1 ANKRD28 ARF1 ARHGAP24 ARHGAP26 ARHGAP32 ARHGAP35 ARHGAP5 ARHGEF12 ARHGEF2 ARHGEF6 ARHGEF7 ARPC2 ASAP1 ASAP2 ASAP3 BCAR1 BCAR3 CALR CAPN1 CAPN2 CASP8 CASS4 CAV1 CBL CD151 CD47 CEACAM1 CFL1 CIB1 CIB2 CORO1B CORO2A CRK CRKL CSK CSRP1 CTTN CYTH2 DEF6 DLC1 DNM2 DOCK1 ELMO1 ENAH ENG EZR FABP3 FBLIM1 FERMT1 FERMT2 FERMT3 FHL2 FLNA FYN GAB1 GIT1 GIT2 GRB2 GRB7 HAX1 HRAS HSPA2 HSPB1 ILK ILKAP INPP5D INPPL1 INSR IRS1 ITGA1 ITGA10 ITGA11 ITGA2 ITGA3 ITGA4 ITGA5 ITGA6 ITGA7 ITGA8 ITGA9 ITGAD ITGAE ITGAL ITGAM ITGAV ITGAX ITGB1 ITGB1BP1 ITGB2 ITGB3 ITGB3BP ITGB4 ITGB5 ITGB6 ITGB7 ITGB8 KCNH2 KEAP1 KTN1 LASP1 LAYN LDB3 LIMK1 LIMS1 LIMS2 LPP LPXN LRP1 LYN MACF1 MAPK1 MAPK8 MAPK8IP3 MARCKS MMP14 MSN MYH9 MYOM1 NCK2 NDEL1 NEDD9 NEXN NF2 NISCH NRP1 NRP2 NUDT16L1 OSTF1 PABPC1 PAK1 PALLD PARVA PARVB PDE4D PDPK1 PEAK1 PFN1 PIK3CA PIP5K1C PKD1 PLAUR PLCG1 PLD1 PLEC PPFIA1 PPM1F PPM1M PPP2CA PRKACA PRKCA PRNP PTEN PTK2 PTK2B PTPN1 PTPN11 PTPN12 PTPN2 PTPN6 PTPRA PTPRF PTPRH PTPRO PVR PXN RAC1 RACK1 RAPGEF1 RASA1 RAVER1 RDX RHOA RHOU RNF185 RNF5 ROCK1 SDC4 SDCBP SH2B1 SH3KBP1 SHARPIN SHC1 SIRPA SLC16A3 SLC3A2 SLC9A1 SMPX SORBS1 SORBS2 SORBS3 SOS1 SPTLC1 SRC SRCIN1 SSH1 STARD13 STAT3 SVIL SYK SYNM TES TESK1 TGFB1I1 THY1 TIAM1 TLN1 TNS1 TNS2 TRIO TRIP6 TRPM7 TSPAN1 TUBA1B VASP VAV1 VAV2 VAV3 VCL VIM ZFYVE21 ZYX

Column: pone.0361202.s035.xlsx-Sheet1-Unnamed_1; pone.0361202.s035.xlsx-Sheet1-Unnamed_2
Genes (26): CEBPB CFL1 CRKL CTCF EP300 GRB2 ITGA3 LRP1 MAPK1 MYH9 NF2 PARVB PFN1 PIAS4 PIP5K1C PLAUR POLR2A PPM1F PRKACA PTPN1 RNF185 SLC16A3 STAT3 SUMO2 TP53 VASP

Column: pone.0361202.s036.xlsx-Sheet1-Unnamed_1
Genes (26): ABTB2 AEN ALDH9A1 ANKRD44 ANKRD55 ANKRD6 ATP9B BEND4 BKGD BRCA2 CCR4 CHMP2B COL21A1 CTIF DUSP4 GRID2 IFT43 IL16 IL1RAP IQCJ-SCHIP1 KCNIP4 MBD2 PLOD2 TCF12 ZFPM2 ZNF608

Column: pone.0361202.s036.xlsx-Sheet1-Unnamed_2
Genes (25): ABTB2 AEN ALDH9A1 ANKRD44 ANKRD55 ANKRD6 ATP9B BEND4 BRCA2 CCR4 CHMP2B COL21A1 CTIF DUSP4 GRID2 IFT43 IL16 IL1RAP IQCJ-SCHIP1 KCNIP4 MBD2 PLOD2 TCF12 ZFPM2 ZNF608
